Gene lists read by software from the paper's tables and supplementary files (Rummagene). Names were converted to human gene symbols, whatever the organism studied; row order is not kept.

Genes (29): ACSS2, ADAM15, BBS9, CCDC184, CTPS2, CYFIP2, CYP1B1, DEPDC1B, DUSP16, EDN1, EFR3B, GBP2, GCAT, GLRX2, GP2, GPS1, GRHPR, HJURP, INAVA, KNTC1, LAMP2, LSM10, MAEA, PRPF19, SLC38A5, STAT1, TNIP3, TRMO, YY1
Column: 1755-8794-5-37.nxml--Gene_symbol
Caption: We identified 21 genes that showed a significant association between iFC and iSDR and 1**3**  Annotation of the 34 genes that were differentially expressed upon treatment as well as associated with SDRSTAT1C9orf156MAEALSM10YY1GLRX2GPS1LAMP2GP2EDN1SLC38A5HJURPTNIP3C1orf106KNTC1PRPF19GBP2EFR3BAI916641BI254341CB157495DEPDC1BFLJ44124ACSS2ADAM15CYFIP2GCATAK091207CTPS2GRHPRCYP1B1DUSP16C12orf68BBS9

Paper: PMC3483163
